Paper: PMC8379183 (part 2 of 7)
Source: Rummagene, which extracts columns of genes from supplementary tables. Genes are given as human symbols even where the study used another organism, and not in the table's order.

Column: 41467_2021_25326_MOESM6_ESM.xlsx-HDAC2_peaks_Ab1-Gene_Name
Caption: HDAC228,44,45, which are part of the Nucleosome Remodeling Complex (NuRD)46. Since HDAC1, HDAC2, and HDAC**3**  Supplementary Data 3
Genes (1756): MGAT4C, FSTL4, ABLIM1, CCDC141, SPIDR, KIT, ELMO1, ADAM17, ANXA5, GPR52, MPG, PTTG1IP, EFCAB5, ASAP2, LGI1, ZFHX3, TMEM67, STXBP1, CDK6, E2F7, MYRIP, ABCB5, HAPSTR1, MED18, FAM241A, HINT1, TGFBRAP1, RSU1, TNC, CCNL1, RTKN2, ADCYAP1R1, SPEF2, ARHGEF11, NEDD9, SMCO4, DNAJB9, KLF7, HRH2, SCCPDH, NEUROD1, CXCL1, URI1, PDE3A, P3H2, EPM2A, STMND1, MCC, TMC3, UBA7, SORCS1, GRB10, LSM14A, ZNF385B, FSD1L, PWWP2A, MCFD2, TSN, ZNF654, CYSTM1, COX14, TMEM161B, TNIP3, PDIA4, LDLRAP1, SUSD5, ITGA3, PCMTD1, GTPBP1, TRIO, NAB2, ITGB1, SLC7A11, SLC25A12, HIVEP3, ARMC9, CALM2, TBC1D1, AGAP1, TRNP1, PGRMC2, EPHB6, PYGB, PEPD, NAMPT, LRP2, MROH2B, DEPTOR, RFX8, GADL1, AKAP9, C6orf118, PJA2, EEF1A1, ARRB1, CDC42EP3, RAB30, CRP, TEX2, CCDC190, ZBTB35, PPCDC, CUEDC1, DNAH14, MEX3D, FCGR2A, CYB561, FHIP1A, ARPC1B, RAD54L2, GET3, AFG2A, OMG, TNKS, METTL6, FAM78B, TNXB, RAD54B, AK2, PID1, SEMA6D, CDV3, DNAJB1, CD83, GRB14, CDK14, ST6GALNAC2, ASIC3, GPR161, EXOC4, TCTA, CCDC73, RASGEF1C, CDH2, CEP295NL, CLCA1, TMEM178B, CSMD3, NENF, ZNF692, CD226, CFAP144, SOX6, PFKFB2, ZNF438, GABRB1, ARHGAP42, TEAD1, TGFA, ABCA1, ANKFN1, SVIL, TGS1, SLC35G2, FAM133B, FAM91A1, TRIM2, CHAC2, POLR2G, TOP2B, GYPC, SNTG1, SLC39A8, EGLN1, HERC3, CRACD, HSD17B3, GAB2, HNRNPC, NOS1AP, PTPRG, UGT8, WWTR1, DTNB, MME, RPS6KA3, CTSD, CPA2, UBXN4, ZNF703, CARD18, VANGL1, ZNF609, GDNF, RTN4, TMEM17, ROBO2, METAP2, CARD19, ATG4B, SACK1B, IL2, ATXN7L1, UPP2, YWHAQ, ARID1B, LSMEM1, RASSF10, NYX, AMBRA1, CTNNA3, COLGALT2, CD247, FOXE1, TERF2, MUC12, GNAI1, AKT3, KCNIP4, TBX15, FGF12, MXI1, CLDN2, GLI3, ATL2, ANXA1, AMBP, GOLGA8J, EMC2, PLEKHB2, LRRFIP2, TRPM1, FRMD4B, MTHFD2, IER5, TBL2, HPGD, SFI1, PDLIM5, ZFAT, RMI2, KANK1, RPS19BP1, ZNF706, MINPP1, ILF3, APBA1, ABHD6, APLP2, CAMTA1, ANKHD1-EIF4EBP3, SPRING1, ADSL, SGMS1, KCNN3, RAD1, TUBB4B, PLCXD3, ETV6, PIP5K1B, PHAF1, CKS2, PTEN, ARMC2, ADAM28, SMAD3, ZNF697, BHLHE40, FXYD5, KLLN, COX20, INMT, EOMES, DPY19L4, CHODL, CTSF, PKP1, DISP1, NEU3, GAS2L3, BMF, GTF2H5, LRRN3, PRICKLE2, PLEKHM3, DTX1, TMED10, SCGN, SETD2, VRK2, HRNR, VAPB, MPND, SPOPL, FAM50B, JAML, IL7R, SEPTIN9, ZFAND5, ACTL10, MRPL22, CENPA, YWHAZ, ANKRD30BL, CYB5A, FABP12, TAB3, PWP1, RPE, SMNDC1, CTNNB1, TPD52, HLA-DMA, RGS1, OR9Q2, ELOC, ANGPT1, RAPGEF2, BPNT2, TNFSF18, CABLES1, ISL1, LAPTM4B, FDFT1, KHSRP, PINX1, ICE1, CRYBG3, PHLDB2, DACH1, GREB1, NEK7, ENPP1, SMARCA2, DPP10, CRTC3, TLNRD1, ABTB2, SLC23A3, SPAG17, GOLIM4, PPP2R2A, ALKAL1, RHOU, NEK9, FAN1, CEP128, SNAP29, GYG1, CCN5, CLDN23, CYRIB, HNF4G, DNAH1, ARHGEF26, CLXN, FST, FAF1, RBM15, CALCRL, ANKRD28, UBE2Q1, ITPKB, LGALS3, TMOD2, ZNF518B, HTR1B, RRAS, LPP, OR7A5, ZNF180, OSR1, PDE4A, BPHL, TRAF3IP2, GRPR, RFX5, MFHAS1, ERP29, DDAH1, TMEM229B, MYL1, DLGAP1, TLX3, CGGBP1, IL40, SDC2, CLIC4, KCNH7, SPIRE1, ATP6V0A4, RBMS1, EXTL1, ASPH, RAB3GAP1, GBA3, ITLN1, TCAF1, NOX5, RAPGEF4, DEPDC1B, VLDLR, MCM7, STAM2, TNNT2, SUGCT, CNIH3, FRZB, ST6GAL1, KCNS3, CLSTN1, IL22RA2, NFATC2, UBE2H, ITPR1, CDC7, SLC16A7, KCTD8, CRIPT, DCLRE1C, FHIT, LRRC32, ZFYVE1, WDFY1, SLAMF1, OSTC, EXOC6, ASZ1, FARS2, FBXO7, SYNE2, NCAM1, NAA35, KCP, CLEC3B, LHFPL2, DHX29, HNRNPL, PTGER4, CSGALNACT1, AIM2, HSD17B8, A2M, PLD5, ADSS2, KRT37, CRTAM, ZZEF1, PRKAR1A, NEFL, CLUL1, SPATA13, ERC2, SNUPN, FBXO11, NKAIN3, LDHAL6B, GNA14, IGFL4, BET1, PRKD1, UNC45B, LAMB1, TBC1D7, GALM, DTNBP1, NCEH1, WDR74, RYBP, PAG1, OR4C46, PHC2, REV1, TNFSF9, C3orf52, PLA2R1, PSMC4, DLD, FAM177B, MICAL3, NDUFA5, GALNT13, REV3L, PICALM, CBX4, BMPR1B, SNRK, PPM1L, STEAP4, IGFN1, FOXO3, SEC63, NME7, DHCR24, PDE4B, TRIM67, ITGAV, CSNK1G1, THEM4, ZNF280B, TAX1BP1, MFSD12, LRIG3, C17orf107, APPL2, ADTRP, GLS, GPR22, KAT5, KHDRBS3, TTC39B, MELTF, PIGM, MTERF1, NCALD, GALNT1, PHKB, FOXP1, FRMD4A, ZNF622, DCLK1, SACK1C, SLC2A2, SOWAHB, RARB, ANGPTL7, PPDPFL, RGS18, UQCRB, KCNU1, BBS5, LAMTOR4, PTPRK, LGR6, SEMA3A, BCL2A1, SLC3A1, TGFBR2, SHISA9, ANKRD50, CNR1, FZD6, ADAMTS17, FAM124B, NAPA, FAM117B, C1orf21, DENND2A, IKBKB, SDCBP, HNRNPCL1, MXD4, RC3H1, PTCHD4, NEMP2, EPB41L5, SIK2, NKAIN2, ADRA1B, ABCA13, RNF217, MED13L, MMP16, RAP2B, LIMK1, SLC43A3, WDPCP, PLA2G6, UGT2B10, TIMP3, ANKRD46, KLHL29, PDE4D, MSRB2, TMC1, PLEKHB1, ERCC6L2, CNTF, SLC25A46, PIK3CB, CDK15, GALNT5, KCNS2, FAM178B, TRHR, CIT, NYAP2, RCAN2, PDHB, XPO4, PLEKHA5, ODAM, CACNA1E, RNF43, MINDY3, USP54, HYAL3, MAB21L1, SP1, MARCO, OXR1, NEU1, SNX10, HYAL1, FUT9, PCSK1, SRPK2, THBS2, TRIM37, GCNT2, SPATA31A7, PABPN1, IFNK, YIPF6, WDR4, CTRC, FAM228A, OPN5, RTTN, KCNA5, SPPL3, FGFBP2, MS4A13, ENKUR, COL14A1, ACTL7B, STK3, XKR9, LPAR6, PLXNA2, VASP, TNIK, GPAT4, TRMT11, TRAPPC6A, TNFRSF1A, TSPAN12, PSMB2, CCN3, AKR1E2, EDNRB, TIAM2, RAB3GAP2, HTR7, LNX2, AKAP6, GHSR, CALN1, PABPC4L, ARMC3, ZC3H11B, SERPINB1, CADM2, SPTLC2, CD244, SMCO3, PRSS48, TSC22D2, CD180, NTAQ1, FBXO4, ERMN, TEX44, SPAAR, HLF, KIN, KRTAP19-1, ATOH1, LEKR1, WDR72, TAC1, PRG4, CDCA7, B4GALNT2, KCNN2, IQUB, RBPJ, ECI2, SERPINF1, PALM2AKAP2, ADHFE1, KLHL38, PDGFRA, FMN2, ANKRD44, HK2, CDC16, DCPS, RASEF, NPFFR2, DACT1, THBS1, MYH9, TMEM215, SDHAF3, LHFPL4, HSCB, PRSS23, GEN1, CHRNA7, MFAP3L, MOB1B, TMEM268, CLASP1, LAMP3, ST3GAL6, SAMHD1, GCA, PLEKHF2, TMEM94, OVCH1, MUTYH, RALY, MED9, SEL1L3, ALDH1A1, NR3C2, PP2D1, TMPRSS11E, PATL1, SUSD2, WDR75, UBE2V2, MOGAT1, APBA2, ZNF346, FAM3C, PNKP, GALNT7, LVRN, PAPSS2, ZSCAN20, SEMA3E, SELENOK, NSMAF, GBE1, KCNJ2, PRTG, CYBC1, UBE2D3, SMYD3, APPBP2, OSBPL3, LONP1, NFE2L1, MAP4, PTGFRN, SCHIP1, EPHA4, SNX13, LURAP1L, DDIT4, UBE2O, SHQ1, ARSJ, HSP90AA1, PPP1R42, HPS1, HLA-DMB, VGLL3, IRF4, TPCN2, TMEM170B, PPFIBP1, PPP6C, ETS1, MITF, BSPRY, CKS1B, TMEM38B, SH3GLB1, CA8, RCAN1, RCL1, FEM1B, PRDX6, CBFA2T2, GDAP1, NUP205, LHX9, FYB1, CFLAR, TSC22D1, KDM3A, NAT8, DISC1, CAMKV, PADI2, SLC12A2, LIMS1, NPAS2, DUXB, BMP10, ZNF704, CIMIP1, UBAP2, UBALD2, TMEM178A, USP36, XRCC5, KDM4B, SMIM24, CCDC85B, TEX48, CDH8, CACHD1, RND3, HDAC2, HMG20B, DESI2, GAS2, SYT14, TMED8, NUPR1, PTDSS1, GPR31, CNTN6, XYLB, SLCO5A1, SMIM13, EPAS1, BTN3A2, PCF11, H2AZ2, FNDC3B, PSEN2, CEPT1, PELI1, SNX30, SLC8A1, TET2, NEDD4L, DOCK10, KRTAP2-2, TMEM87B, TRPM3, TMX2, COL21A1, PAIP2B, EIF2AK1, PUM2, IFI16, NOL11, NR2F1, TRIB1, RAD51B, FER1L6, WBP1L, LNP1, ZNF524, HEY1, KCTD3, ACYP2, TNRC18, LINGO2, TMCC2, JCAD, HTR1F, TTL, HEMK2, PLP1, EVI5L, NSUN3, PEX2, ZNF608, COL11A1, MACF1, ARL4C, PRDM1, SND1, SLC18B1, HUS1B, DAPK1, GALT, TOM1L1, SNAI2, BMAL1, CNST, DPP4, DCAF1, TYR, CUBN, SMARCD2, LRP1B, STARD10, GBF1, CWH43, ASIP, LMO1, SLC4A4, N4BP3, LSM3, C11orf58, NRP1, INCENP, ANAPC4, HINFP, ECHDC3, ANXA2, PABPC1, PPP4R2, DNPEP, TCF7L1, TNFAIP3, FJX1, THOC1, TACR3, LRP12, SERTAD2, TJP1, TCF7L2, CWC22, GRHL2, FNBP4, PIK3C3, CHST8, CTAGE9, AP1S3, NRG1, SIPA1L2, GSTA3, RIOK1, PGM2L1, ANO10, SIAH1, IQGAP2, STARD13, FADD, MRPL13, PLCL2, JARID2, PBRM1, ADCY8, SIM1, EXT1, TOB1, SMIM32, MAMDC2, TOX3, PANX1, ETV1, MAPK1, PLEKHA2, PPARGC1A, ABL2, P2RX7, MORC3, NTRK2, GARNL3, FMNL2, ZAP70, PPP2R1B, ACP7, SHROOM1, GMPR, RB1CC1, QDPR, PLEKHM2, CCDC148, TEX26, MYL11, SLX4IP, FAP, SLC26A4, HEG1, YTHDF3, HEMK1, ENAH, SNX18, NBPF3, STAT4, ADGRL4, CCNB1, TEK, C5orf46, SACK1A, RRP9, CACNA2D3, CD109, POTED, PDP1, SPRED2, PPA2, ASH2L, MIER1, GHR, CACNA1D, GREM2, SNRNP48, DSEL, P2RY1, STXBP6, GPAT3, IPCEF1, OCIAD2, DMRT2, GKN1, CDYL, H4C8, NAT16, LZTS1, ATP2B4, TRIM43, MTPN, MARK2, PLD3, KIF26B, LARP4B, KAT2B, RP1, CFAP251, SYNE1, UBE4B, UNC13C, MIMS1, DRC9, GPRC5B, UGP2, PTF1A, TMEM203, TLE4, UTP25, ZNF462, PPM1B, TMEM131, EGLN3, PRIMPOL, DPH6, CLIP2, ZBTB10, SLC5A1, LRRC4C, SOX2, CDK4, LRIG1, CAP2, LYPLAL1, SLC4A7, SNX1, NTMT2, ENTREP1, SLC25A26, PARP8, MID1, ROBO1, EYA3, RBM33, XKR4, MYO5A, MOXD1, TMEM171, VPS37B, FAM167B, MAP2K2, MZT1, RAB38, PTPRZ1, PCNX3, NFU1, AFF1, BEND3, ENOPH1, PRR13, COL2A1, TLE3, NT5E, IL36R, TRAK2, CRISPLD1, CYB5R2, RNF182, GPD1L, RGS4, YWHAB, CASTOR2, NXT1, IGFBP7, MSI2, FIS1, NCOA1, CORO1C, SYT10, IYD, HPGDS, ID4, ATP6V1C1, CD8B2, ZNF326, PDGFC, UBB, AP4B1, KYAT3, FOXN2, ERVFRD-1, LYST, CCDC171, WIPI1, FBXW4, LARS2, ABRA, RAB2A, TRAM2, MLH1, DUSP10, CCDC61, PCSK2, SLC30A10, DENND1B, PARD3B, SYTL2, B3GALT1, PLPP4, MFSD11, ITGA4, PSMG4, PARD6B, C1orf105, PFDN4, FCER1G, MAP2, CFAP61, RCBTB1, TRIM33, ZNF672, RAB28, LIMD1, PMP2, INPP4A, CDK17, CUTA, MBNL2, ACP6, AKAP12, RPS9, KCNIP2, FAM76B, PJVK, NRSN1, SPTBN1, ATG14, USP35, SLC4A3, LOC400499, COQ8A, TTC9B, MREG, ADAMTS9, SLC2A11, TRIM55, TLK1, SPATA31D1, GPHN, IDI1, ZC3H12C, WHAMM, TMEM64, MLIP, ERP27, STEAP1B, DLC1, CAMK1G, APH1B, DEFB115, VPS26C, FEM1A, ZBTB24, MEF2C, LRP2BP, SLC23A2, SPMIP3, HCN1, CTNND1, UQCC5, AOC1, CRB1, DAZL, CD200, CD5L, SEMA3D, GCSH, PRMT1, DCAF4L2, GPR137B, SP110, CHAF1B, CREG2, HDAC9, TES, RTP4, MGME1, MET, ACCSL, VIT, PODXL, ANXA3, COL25A1, LRRC36, GALNT2, FBRS, NR1D1, MYOZ2, NEDD4, RBMS3, GADD45A, BCL9, SATB1, SLITRK1, IER3IP1, SASH1, HAS2, C1orf198, PLSCR5, FGD3, LYZL1, CCDC43, PTN, EDEM3, CARMIL1, RBM6, IRF2BP2, TANK, NCKAP5L, NRP2, SYCE1L, HHAT, TPST1, ALK, RMDN1, CENPX, MFN2, KIF3C, TSPYL5, SUMF1, DIPK1A, PDSS2, EYA1, MOK, PELO, TRAPPC3, BPTF, ANO5, CCDC83, OC90, INSC, MS4A2, HNMT, CAPN12, COMMD1, RREB1, ST8SIA1, MFSD6, SLC66A3, QTMAN, CTHRC1, SLC2A14, RPS6KC1, ADAMTS14, SLC25A13, LRRC1, DARS1, RHOQ, QPCT, CDH19, TEX14, CEACAM1, WBP2, NCKAP5, MYLIP, DBI, FTCDNL1, EMB, IRAK2, FAM219A, RAB8B, DAOA, ITGB1BP1, PPP2CA, GRIK2, TMEM131L, NUP35, TANC1, MTCL1, PPP1R21, CLEC2L, AHCYL2, LYRM4, OR6Q1, LOXL2, VAT1, DHDH, MYF6, BCKDHB, USP24, NBAS, LRATD2, SORBS1, RAB5B, NTF3, RFTN1, ATXN1, SLC6A15, ITPR2, CLVS1, SLC30A1, SMIM20, SRRT, SGK1, ELL, AHR, PRAG1, ACER3, DBP, PARP15, EIF4E3, STK39, ZBTB3, OPTC, TMOD1, RPH3A, CDH11, YOD1, SMAD2, VPS51, DNAJA4, LONRF2, RSPO3, ST7, SLC35F5, CLDN24, PRDM14, NKPD1, TMEM247, ARX, GLI2, BTBD3, CDHR3, EPHA3, FHAD1, FBXO32, PRP4K, CDK5R1, GSG1, PADI4, ADGRD1, EXOC2, FRMD5, EPS15, TRPS1, CLINT1, SLC9A7, POU5F1B, SH3RF2, MLANA, GCFC2, EMP1, PPP1R12B, ZDHHC16, PTPRD, IMMP2L, SLC1A4, SHCBP1, FIGN, NRN1, TPGS2, NSMCE2, ZFHX4, TYW2, SCG2, GNG4, SNX32, ZFAND6, MYB, RNF125, C12orf76, RALB, DSP, NHLRC1, TNFRSF19, RGMB, PIGV, RBM43, RPL10L, GALNT14, MCTP1, TTC39C, VXN, PROX1, MYL4, CTH, TAF1B, NAV1, EBF1, SPATS2L, NABP1, UAP1, RXRG, PLB1, RAMP3, UBE2L3, CAB39L, KCNC1, MTX2, SLC2A8, PPFIBP2, MARCHF3, CECR2, ACKR3, TMEM177, VNN2, TMBIM4, ATG9A, MVK, SCARB2, C10orf90, PCDH10, PRCD, LTAP1, TUG1, ARMC1, RIMS2, SNTN, MXD1, DCT, FRS2, ADAM12, CAMK2D, SAE1, STT3B, PGPEP1L, KCMF1, PTPRB, IL37, SMIM2, OLFML2B, FTH1, TPM1, EML6, GJA1, SLC5A9, DNAJB7, RPL21, MYPN, RUNX1, RGL1, POLR1A, PPP1R3C, XIAP, C6, SOAT1, SH3YL1, UGT2B7, FOXD1, PI15, MT2A, UXS1, KIF6, ZFP36L1, MPV17, DCBLD2, SEPTIN10, FLAD1, RPA1, EEA1, PRRC2B, IL16, EGFL8, CLASP2, CNKSR3, AGPAT4, ALX4, TRIT1, NRXN3, MTUS1, UBAC2, FABP5, INSIG1, SEMA3C, PHOX2A, ZNF860, UTS2R, RNF112, TLE1, KCNS1, FOXC1, KIF13A, LMOD3, CFAP20DC, DIRAS3, NPAS3, MSANTD4, ASB4, SLC31A1, ESPNL, KCNJ3, TFG, IFT88, ARL5A, OR10V1, GPD2, TRIQK, AQP12A, CDKAL1, TBC1D30, PCDHGC5, NCOA2, ARK2N, SGCD, C12orf42, SLC38A9, CNOT10, SLC1A3, FBXO15, CRELD1, PODXL2, PDK3, FHIP2A, PRKCE, FAM20B, PROK1, SEC11C, DHRS9, SORBS2, DERL3, SLC10A1, KRR1, RAPGEF1, OSBP, PDE10A, ICA1L, SLC25A28, FAM13A, CDH3, DAG1, LAMB4, DNAJB5, PKN2, F13A1, TMEM60, CCDC12, OR9G9, FMN1, SMIM3, TYRP1, KRCC1, ILKAP, TATDN1, LMNA, ANXA13, PRKCH, LRRC75A, SSH2, SNTB1, HMGCR, SH3BP5, RALYL, GPATCH2, CADPS, SOX5, HACE1, TMEM252, HMCN1, TSEN15, THSD4, HMBOX1, SNRPE, PRRG4, PPP1R1C, SRRM1, ATP8B4, PXMP4, THUMPD2, LCP1, SAMD13, ALKBH3, C21orf91, PIK3R3, PAPPA2, RSAD1, ZZZ3, CAMK4, BTBD1, CSNK1A1, GRM3, VANGL2, BCL2L14, SOSTDC1, IGSF5, SVIP, PRORP, ROCK1, CHSY3, AVPR1A, ULK4, VIP, RAB3B, DEPDC5, DYNC2LI1, CPS1, ARK2C, CPPED1, TDRD12, CADM3, BMP6, PAM, EDN2, TXNIP, GRAMD2B, PMFBP1, UTP20, SCN7A, PXDC1, FAT2, ZHX2, PDE11A, HSD17B12, S100A10, HTR2A, FNIP2, UBASH3B, FMR1NB, CTLA4, PARVA, FAM217A, SLC26A5, XDH, MGST2, RBM5, PRPF40A, DTHD1, ZBTB37, TMEM163, BIRC3, AFF3, FHOD1, MYSM1, GEMIN8, ERICH1, HECTD2, PYGL, AGBL1, CD28, DAPL1, MYO10, TRAK1, RASL12, ESRRG, OXSM, NRIP1, RAPGEF6, RAD23B, CSTB, SEPTIN4, LMNTD1, CXCR6, SLC22A23, ALG10, RHOJ, BAHCC1, NOBOX, HAAO, PRSS35, LRRCC1, CNGB3, DAP, WWP1, TMX4, THSD7B, GCC2, ZNF254, PROS1, CIMIP6, CYCS, TTLL4, ACBD3, VAV3, NECAB1, SEMA6A, SNN, SLC22A11, RGS20, ZFPM2, ACVR1C, MRPS30, FOS, GNAI2, CPB1, NMBR, DUSP4, NREP, CAPZA2, CLIP4, S100A13, SGCE, PLSCR1, HPS5, MAP4K3, CC2D2A, MRPS28, ITGAM, GTF2IRD2B, PPP1R9A, ZNF267, SCN1A, ZNF517, FADS3, SKIC8, CD36, GRN, GNA13, RRM1, SYT1, SERPINE2, MIDN, GATAD2A, DAAM1, AASDH, AVPI1, SGK3, OR10J5, GDAP2, INTU, LRRC4, LTBP4, CRLF3, PTHLH, ACTBL2, FNIP1, PDXP, GMDS, ADGRL2, PDZRN3, ADRB2, GK, PIP4P1, LCLAT1, CFL2, SESN3, TGFBI, BEGAIN, PPP1R3A, NEMP1, PRUNE2, ATP2C1, RFPL4B, RAMP1, VGLL4, TMTC1, LAMA2, NUDT9, MDGA1, LOC102723475, SLCO2B1, SPP2, NLN, NR1I2, ARHGAP35, MED30, ZMIZ2, CHN1, UHRF2, KMT5A, PRRC2A, PEX26, PPP1R17, MBP, MAD2L1

Column: 41467_2021_25326_MOESM12_ESM.xlsx-3of4_peaks_upreg_gain_in_Ac-3_of_4_C_R_peaks_and_upregulated_after_SALL4_KD_and_associated_with_a_gain_of_acetylation_in_siSALL4_over_siCtrl_within_10kb
Caption: again found, among others, invasiveness genes such as TGFBR2, ITGA6, or VEGFR-1 (Supplementary Data **9**)  Supplementary Data 9
Genes (53): DISC1, MBNL2, MICAL3, COL4A1, DLC1, MAP2, LOXL2, PARD3, ZC3H12C, NLRP10, SSR3, S100A10, TMX4, CILK1, NUP35, LYPD5, PRR16, ISL1, PAM, NTM, CFLAR, FLT1, ATP2B4, SLC4A7, VGLL3, ANKRD28, ABCA1, YWHAQ, CALM2, HDAC9, TRPS1, DTWD1, CACNA2D1, ITGA6, ERCC6, LRP12, SEMA3C, TGFBR2, CBLB, MAP4, FMNL2, KLF4, PPFIBP1, SH3RF2, CGN, B3GALT2, MACF1, LIMA1, ATXN7L1, PTPRK, SPRY2, STK3, MARCHF4
